Gene lists read by software from the paper's tables and supplementary files (Rummagene). Names were converted to human gene symbols, whatever the organism studied; row order is not kept.

Genes (6): C12orf57, C2, C9, C5, C6, C3
Column: ADVS-9999-e78113-s001.pdf-3-C11

Genes (5): C4A, C2, C7, C3, C5
Column: ADVS-9999-e78113-s001.pdf-3-C14

Genes (6): C2, C4A, C12orf57, C6, C7, CD82
Column: ADVS-9999-e78113-s001.pdf-5-N2

Genes (5): C3, C9, POLR3H, POLR3F, C5
Column: ADVS-9999-e78113-s001.pdf-5-C18_1

Genes (6): C3, CD82, C5, C4A, C9, POLR3H
Column: ADVS-9999-e78113-s001.pdf-9-C12

Genes (13): C2, C6, CD82, PLAC8, CKLF, C5, C7, POLR3H, C4A, SUPT20H, TBL1XR1, C9, C12orf57
Column: ADVS-9999-e78113-s001.pdf-10-Unnamed_0; ADVS-9999-e78113-s001.pdf-22-Unnamed_1

Genes (8): CKLF, POLR3F, POLR3G, C4A, SUPT20H, C2, C7, C9
Column: ADVS-9999-e78113-s001.pdf-13-C16

Genes (7): SUPT20H, C3, CKLF, POLR3H, C9, C12orf57, CD82
Column: ADVS-9999-e78113-s001.pdf-13-C13

Genes (7): TBL1XR1, C5, CD82, POLR3F, POLR3H, C9, CKLF
Column: ADVS-9999-e78113-s001.pdf-17-C5

Genes (15): C6, C2, C5, PLAC8, C7, C12orf57, NUCLEOLIN, POLR3G, C4A, TBL1XR1, C9, CD82, POLR3H, CKLF, BBS9
Column: ADVS-9999-e78113-s001.pdf-18-Unnamed_0

Genes (6): C2, CD82, C7, C4A, TBL1XR1, CKLF
Column: ADVS-9999-e78113-s001.pdf-20-Unnamed_4

Genes (14): C9, C12orf57, C4A, BBS9, SUPT20H, POLR3H, CD82, NUCLEOLIN, CKLF, C2, C3, POLR3G, C5, POLR3F
Column: ADVS-9999-e78113-s001.pdf-22-Unnamed_0

Genes (5): PLAC8, C12orf57, C5, SUPT20H, C9
Column: ADVS-9999-e78113-s001.pdf-24-Unnamed_4

Genes (7): NUCLEOLIN, C2, C5, C4A, POLR3F, C3, CKLF
Column: ADVS-9999-e78113-s001.pdf-25-C31

Genes (15): C6, C9, CD82, BBS9, C2, POLR3F, NUCLEOLIN, POLR3H, CKLF, C12orf57, C5, SUPT20H, C4A, POLR3G, C3
Column: ADVS-9999-e78113-s001.pdf-26-Unnamed_0

Genes (14): NUCLEOLIN, C9, CD82, POLR3H, C5, C12orf57, PLAC8, TBL1XR1, SUPT20H, C6, C4A, C2, C7, CKLF
Column: ADVS-9999-e78113-s001.pdf-26-Unnamed_1

Paper: PMC13634574
